Paper: PMC12001750
Source: Rummagene, which extracts columns of genes from supplementary tables. Genes are given as human symbols even where the study used another organism, and not in the table's order.

Column: crc-24-0398_supplemental_table_3_suppst3.xlsx-Sheet_1-Gene
Genes (9): APC, PPP2R1A, TP53, GNAS, BRAF, FBXW7, PIK3CA, KRAS, SMAD4
